Paper: PMC6106745
Gene lists read by software from the paper's tables and supplementary files (Rummagene). Names were converted to human gene symbols, whatever the organism studied; row order is not kept.

Column: 12885_2018_Article_4748.nxml--NSCLC_Subtype
Caption: each viral type except HBV, with which only one SCC specimen was uninfected. Table **2**  Differentially expressed genes in virus-infected versus uninfected primary NSCLC subtypesSquamous cell carcinoma (n = 10)CPB2PlpPV.1 (n = 2)SMR3ASTLV.1 (n = 2)SPRR3FMN2GATA4LOC105375229SEMA5BCNTNAP4STLV.2 (n = 3)Adenocarcinoma (n = 10)PCSK2HBV (n = 2)PRSS1CALB2NUDT4NAP1L6CEP170BMTND6P4NUP62Y73SV (n = 6)ANKRD29NMNAT2QSER1
Genes (16): ANKRD29, CALB2, CEP170B, CNTNAP4, CPB2, FMN2, GATA4, NMNAT2, NUDT4, NUP62, PCSK2, PRSS1, QSER1, SEMA5B, SMR3A, SPRR3
